Paper: PMC6288292
Source: Rummagene, which extracts columns of genes from supplementary tables. Genes are given as human symbols even where the study used another organism, and not in the table's order.

Column: fimmu-09-02837.nxml--Factors
Caption: (110), enhance MSCs proliferation (111), and increase their levels of cytoprotective molecules (98) (Table **3**)  Dynamics of MSCs secretome composition with cells pre-conditioningGal-9VCAM-1ICAM-1ICAM-4CatalaseHO-1IL-24TRAILCD82IGFEGFG-CSFTB4CCL2 (MCP-1)CCL5 (RANTES)CCL7 (MCP-3)CCL20CXCL1CXCL2CXCL3CXCL5CXCL6CXCL8 (IL-8)CXCL9CXCL10CXCL11CXCL12 (SDF-1)CXCR4CXCR7TGF-βIDOFactor HIL-10PD-L1HLA-GIL-1RaPD-L2TSG-6IL-6PGE2PTX3Complement factor BComplement factor DCOX-2TNF-αIL-23IL-16IL-7IL-11IL-2RαSTC-1Cathepsin L1Procathepsin BMMP-1MMP12PAI-1PAI-2BDNFGDNFBMPOct4Rex1LIFHGFBcl-2AktHIF-1αAngiogeninFGFPDGFVEGFEPOEPOR
Genes (13): CCL2 EGF HGF IDO1 IGF1 IL10 IL6 LIF MMP2 MMP3 MMP7 TIMP1 VEGFA

Column: fimmu-09-02837.nxml--Molecule
Genes (40): ACKR3 BCL2 BDNF CCL20 CD274 CD82 CXCL1 CXCL10 CXCL11 CXCL2 CXCL3 CXCL5 CXCL6 CXCL9 CXCR4 EGF EPO EPOR GDNF HGF HLA-G HMOX1 ICAM1 IDO1 IGF1 IL10 IL11 IL6 IL6R IL7 LIF MMP12 PDCD1LG2 PTGS2 PTX3 SERPINB2 SERPINE1 TNFAIP6 TNFSF10 VEGFA
